Source: Rummagene, which extracts columns of genes from supplementary tables. Genes are given as human symbols even where the study used another organism, and not in the table's order.

Genes (11): ACADL ACAT1 ACSL1 CD36 CPT1B CPT2 ECHS1 GAPDH HADH MLYCD YY1
Column: ADVS-12-2411559-s001.docx-3-Table_S4_The_sequence_of_primers_used_in_PCR_analysis_2

Paper: PMC11744522
